Paper: PMC11385570
Gene lists read by software from the paper's tables and supplementary files (Rummagene). Names were converted to human gene symbols, whatever the organism studied; row order is not kept.

Column: 41598_2024_71954_MOESM1_ESM.xlsx-Data1-id
Genes (50): AIFM1 AKT3 APPL1 BAK1 BAX BMF BNIP3L BOK CASP1 CASP10 CASP2 CASP3 CASP5 CASP6 CASP7 CASP8 CD14 CHMP3 CHMP4A CHMP4B CHMP4C CRADD CYCS DFFA DFFB E2F1 ELANE FADD FAS GZMB HMGB1 HMGB2 IGF1 IL18 IL1A IL1B IRF1 IRF2 MLKL RIPK1 TFDP1 TICAM1 TLR3 TNF TNFSF10 TRAF2 UACA UNC5B YWHAE YWHAG

Column: 41598_2024_71954_MOESM1_ESM.xlsx-Data2-id; 41598_2024_71954_MOESM1_ESM.xlsx-Data3-Expression_of_PANoptosis_genes_in_the_two_clusters
Genes (13): BAK1 CASP10 CYCS FADD HMGB2 IL1A MLKL TFDP1 TICAM1 TRAF2 UACA YWHAE YWHAG

Column: 41598_2024_71954_MOESM1_ESM.xlsx-Data9-id
Genes (7): ADM C11orf16 FLNC FSIP2 LINGO2 MS4A1 PITX3
